Source: Rummagene, which extracts columns of genes from supplementary tables. Genes are given as human symbols even where the study used another organism, and not in the table's order.

Genes (11): CARS2, COMT, DBN1, HSPB1, IQSEC1, NDRG1, PARS2, PIGK, PIGS, TMLHE, ZMIZ1
Column: genes-13-00893.nxml--Gene_Name
Caption: of neurological diseases based on pathogenic variants in the corresponding genes (Figure 2 and **Table 1**)  Proteins decreased in the proteomic signature of p.(A20S)-SPTLC1-mutant lymophoblastoid cells associated with neurological diseasesCARS2TMLHEZMIZ1PIGKPIGSHSPB1COMTDBN1NDRG1IQSEC1PARS2

Paper: PMC9140917
